Gene lists read by software from the paper's tables and supplementary files (Rummagene). Names were converted to human gene symbols, whatever the organism studied; row order is not kept.

Genes (16): MYC IL18 IL6 NLRP3 IL15 NLRP1 TCF7 GAPDH COL1A1 DES IL33R IL1B BCL2 WNT6 IL16 AKT1
Column: mmc1.docx-0-Genes

Paper: PMC12804008
